Paper: PMC5498133
Source: Rummagene, which extracts columns of genes from supplementary tables. Genes are given as human symbols even where the study used another organism, and not in the table's order.

Column: elife-26620-fig6-data3.docx-0-Gene; elife-26620-fig6-data2.docx-0-Gene
Caption: Source data relating to Figure 6G.qPCR analysis of fetal human SLG (22–23 w) explants cultured ± CCh for 72 hr. Data were normalized to GAPDH and control (-CCh). Data are means of six biological replicates, two individual experiments. s.d. = standard deviation.DOI: http://dx.doi.org/10.7554/eLife.26620.034
Genes (13): CHRM1, CD44, AQP3, CDH1, SOX2, KRT5, KRT7, KIT, CHRM3, SOX10, KRT14, BHLHA15, EGFR

Column: elife-26620-fig6-data1.docx-0-Gene
Caption: Source data relating to Figure 6E.Human fetal SLG explants cultured with murine E13 PSG or mesenchyme for 7 days were subjected to gene profiling by qPCR. Data were normalized to GAPDH and control (+ mesenchyme). Data are means of six biological replicates, two individual experiments. s.d. = standard deviation.DOI: http://dx.doi.org/10.7554/eLife.26620.032
Genes (15): CHRM3, CD44, KRT8, KRT19, SOX10, KRT7, KRT5, SOX2, BHLHA15, CDH1, KIT, KRT14, EGFR, CHRM1, AQP3

Column: elife-26620.nxml--Gene
Caption: software or found using PrimerBank (http://pga.mgh.harvard.edu/primerbank/). Primer sequences are listed in Tables 1 and **2**  Sequences for human primers used for qPCR.DOI: http://dx.doi.org/10.7554/eLife.26620.038AQP3CDH1CD44CHRM1CHRM3EGFRGAPDHKITKRT5KRT7KRT8KRT14KRT19MIST1SOX2SOX10
Genes (16): CD44, KRT19, GAPDH, KRT14, KRT5, AQP3, SOX10, KRT8, BHLHA15, SOX2, KIT, KRT7, CHRM1, CDH1, EGFR, CHRM3
